Paper: PMC12707327
Source: Rummagene, which extracts columns of genes from supplementary tables. Genes are given as human symbols even where the study used another organism, and not in the table's order.

Column: tvst-14-12-15_s007.xlsx-Annotation-MyList; tvst-14-12-15_s007.xlsx-Annotation-Gene_Symbol
Genes (9): MUC16 CSF1R CCL7 CTLA4 KRT14 TSPAN8 TNFRSF11A DKK1 ULBP2

Column: tvst-14-12-15_s008.xlsx-Sheet1-Table_S3_Demographic_data_and_associated_mutations_of_patients_with_retinitis_pigmentosa
Genes (10): IMPDH1 TULP1 RP2 RP1 PRPF31 CRB1 PDCD2 RHO PRPF8 RP9

Column: tvst-14-12-15_s008.xlsx-Sheet1-Unnamed_3
Genes (6): CNGA1 CRB1 IMPG2 EYS USH2A PDE6A
